Gene lists read by software from the paper's tables and supplementary files (Rummagene). Names were converted to human gene symbols, whatever the organism studied; row order is not kept.

Genes (2233): AARD AARS2 ABCA2 ABCA4 ABCB10 ABCC10 ABCC8 ABCD1 ABCD3 ABCF1 ABCG5 ABCG8 ABHD16A ABHD17C ABITRAM ABRACL ACADS ACADSB ACADVL ACAP1 ACHE ACMSD ACP6 ACP7 ACSBG1 ACSL5 ACTA1 ACTA2 ACTBL2 ACTL10 ACTL6A ACTL6B ACTL7A ACTL7B ACTN4 ACVR1B ACVRL1 ADA ADAD1 ADAM30 ADAMTS15 ADAMTS20 ADAMTS8 ADAMTS9 ADCY5 ADCYAP1R1 ADGRV1 ADI1 ADIPOQ AEBP1 AGBL4 AGER AGFG2 AGGF1 AGMO AGPAT1 AGPAT2 AGR2 AGR3 AHR AHSG AIF1 AIFM2 AIPL1 AJM1 AK3 AKAP12 AKTIP ALG14 ALK ALLC ALOX12 AMMECR1L ANAPC15 ANAPC2 ANAPC5 ANGEL2 ANK1 ANKMY2 ANKRD22 ANKRD27 ANKRD29 ANKRD33 ANKRD34C ANKRD55 ANKRD60 ANLN ANXA11 ANXA5 AOAH AOX1 AP1S1 AP3B1 AP3M2 AP4M1 APLP2 APOC1 APOC2 APOC4 APOE APOM AQP1 AQP5 AQP6 AQP8 ARAP1 ARF1 ARF5 ARFGAP3 ARFGEF1 ARFIP1 ARHGAP17 ARHGAP29 ARHGAP32 ARHGAP4 ARHGAP8 ARHGEF17 ARID4A ARMH4 ARMS2 ARNT2 ART1 ART5 ASCL2 ASGR1 ASGR2 ASIC1 ASPNAT ASXL1 ATAD1 ATAT1 ATE1 ATF1 ATF6B ATG10 ATG16L2 ATG7 ATMIN ATOH7 ATP10D ATP1B2 ATP1B3 ATP2B3 ATP5ME ATP6AP1 ATP6V1G2 ATP8A2 ATR ATXN7 AUH AVPR2 AZGP1 B3GALT4 B3GAT2 BACC1 BAG3 BAG6 BAK1 BARX2 BAZ2B BBS12 BBS7 BCAM BCAP31 BCAR3 BCL11A BCL2A1 BCL3 BCL6 BCL6B BCL7A BCL9 BCLAF1 BCO1 BEGAIN BGN BICDL1 BICRAL BIK BIN1 BIN2 BKGD BLM BLOC1S3 BLOC1S4 BLOC1S5 BLTP1 BLVRA BMAL2 BMP6 BMP7 BNIP3 BORA BPIFA1 BPIFA2 BPIFA3 BPIFB1 BPIFB2 BPIFB3 BPIFB4 BPIFB6 BPNT1 BRD2 BRDT BTAF1 BTBD16 BTBD8 BTBD9 BTNL2 BUB3 BZW2 C10orf120 C10orf88 C11orf21 C11orf58 C12orf43 C12orf71 C16orf46 C19orf33 C1QTNF9B C1orf116 C1orf146 C1orf185 C1orf35 C2 C20orf144 C20orf203 C22orf42 C2CD4A C2CD4B C2orf69 C3orf49 C3orf70 C4A C4B C4BPA C4BPB C4orf50 C5orf15 C5orf24 C6orf136 C6orf15 C6orf47 C6orf58 C7orf25 C8G C8orf34 C9orf152 CABLES1 CABP1 CABYR CACNA2D3 CACNG3 CACUL1 CAGE1 CALCOCO1 CALM3 CAMK1D CAMK2B CAMKK2 CAMKMT CAMLG CAMSAP1 CAND2 CAPN11 CAPN12 CAPN13 CAPN14 CARD9 CARS1 CASP7 CASS4 CASTOR1 CATSPER3 CATSPERG CBFA2T2 CBLC CBX5 CBY2 CCAR1 CCBE1 CCDC14 CCDC157 CCDC167 CCDC170 CCDC175 CCDC183 CCDC3 CCDC39 CCDC61 CCDC8 CCDC91 CCER2 CCHCR1 CCM2L CCN2 CCN4 CCN5 CCNA2 CCNE2 CCNT2 CCSAP CD302 CD34 CD46 CD55 CD68 CD81 CDC123 CDC37L1 CDC5L CDC7 CDH17 CDK5RAP1 CDK8 CDKAL1 CDKL3 CDKN1C CDKN2A CDKN2B CDKN2C CDSN CDYL2 CEACAM16 CEACAM19 CEBPA CEBPG CELA1 CELF2 CEMIP CENPF CENPN CENPW CEP295 CEP41 CEP55 CEP89 CEP97 CERS5 CETN2 CETN3 CFAP161 CFAP184 CFAP251 CFAP298 CFAP418 CFB CHD1L CHD3 CHD9 CHML CHN2 CHRNA10 CHRNB1 CHST2 CHST8 CIB1 CIB2 CIMIP1 CIMIP2A CITED2 CKM CLASRP CLC CLDN15 CLDN7 CLEC10A CLIC1 CLIC3 CLPB CLPTM1 CLUH CMC2 CMIP CMTR1 CNGA1 CNN3 CNOT2 CNPY3 CNPY4 CNTROB COA1 COBLL1 COG3 COL11A2 COL13A1 COL19A1 COL4A3 COL4A4 COL9A1 COLEC11 COMMD7 COMMD8 COPG2 COPS5 COPS6 COPZ1 COQ5 CORIN COX14 COX6A1 COX7B2 CPA1 CPA2 CPA4 CPA5 CPA6 CPB2 CPEB3 CPLX1 CPLX4 CPPED1 CPVL CR1 CR1L CR2 CRABP1 CREB5 CRHBP CRHR2 CRIP3 CRK CRMP1 CRPPA CRTC3 CRYGS CSAG1 CSNK2B CSPP1 CSRNP2 CSRNP3 CTAG1B CTBP1 CTCFL CTDNEP1 CTNNAL1 CTSD CTXND1 CUL7 CUL9 CUTA CUX1 CUZD1 CXCL14 CYB5D1 CYP21A2 CYP26A1 CYP26C1 CYP27C1 CYP46A1 CYSRT1 DAAM1 DACT1 DACT3 DAXX DAZAP2 DBNL DCANP1 DCD DCDC2C DCLRE1A DCPH1 DDAH2 DDR1 DDX21 DDX39B DDX4 DDX46 DDX50 DEFB108B DEGS2 DEMA1 DENND10 DEPDC5 DEUP1 DGKB DGKG DGKQ DHRS7 DHTKD1 DHX16 DIO3 DIP2B DIPK1B DIRAS2 DIS3 DKK4 DLG4 DLGAP1 DLK1 DLK2 DLL3 DMAC1 DMBT1 DMPK DMRTA1 DMRTA2 DMWD DNA2 DNAAF11 DNAH2 DNAH8 DNAJA4 DNAJB11 DNASE1L1 DNLZ DNMT3B DNPH1 DNTTIP2 DPF1 DPH1 DPP7 DPY19L3 DPY19L4 DRC5 DRG1 DSP DTX3L DUSP15 DUSP18 DUSP9 DVL2 DXO DYNC2LI1 DYNLL1 DYNLRB2 DYRK1B DYRK3 E2F1 E2F3 ECH1 ECHDC1 ECHDC3 ECRG4 EDF1 EEF1E1 EEPD1 EFCAB6 EFCAB8 EFNB3 EGFL7 EGFL8 EHD3 EHHADH EHMT2 EID2 EID2B EIF2D EIF3A EIF3H EIF3K EIF4A1 EIF4A2 EIF4ENIF1 EIF5A EIF5AL1 EIPR1 ELAVL4 ELMO1 ELP1 ELP5 EMD EMILIN2 EML1 EML2 ENPP1 ENTPD2 ENTR1 EPB41L4B EPCIP EPDR1 EPHB4 EPHX4 EPO EPRS1 EPS15 ERC2 ERCC1 ERCC2 ERCC3 ERICH6B ESR1 ESRP1 ETV1 ETV5 EVA1C EVC EVC2 EVI5 EVL EVX1 EXD3 EXO1 EXOC3L2 EXOC6 EXOSC9 EXT1 EYA4 F13A1 F2R F2RL1 F2RL2 F3 FAABTP FAAP24 FAF1 FAH FAM135A FAM162A FAM168A FAM186A FAM209A FAM209B FAM241B FAM24A FAM24B FAM25A FAM3A FAM50A FAM53A FAS FAT3 FBL FBXO17 FBXO24 FBXO27 FBXO39 FBXO46 FBXW5 FBXW7 FCAMR FCHSD2 FCMR FES FETUB FFAR4 FGF11 FGFBP3 FGFR1OP2 FGFR2 FGFR3 FGFRL1 FH FHDC1 FHIP1A FHL2 FIGN FIS1 FITM2 FKBP14 FKBPL FLI1 FLNA FLOT1 FMN2 FMO5 FOLR1 FOLR2 FOLR3 FOSB FOXA3 FOXS1 FRA10AC1 FRRS1L FSBP FSCN3 FTCDNL1 FTO FURIN FUT7 FXR1 FXR2 G6PD GABARAP GABRA2 GABRA4 GABRB1 GABRG1 GAK GAL3ST1 GAL3ST4 GALNT14 GALNT6 GAN GARRE1 GATB GATC GCC1 GCK GCLM GCN1 GCNT7 GCSH GDAP1L1 GDI1 GDPGP1 GEM GEMIN7 GFI1 GGCT GGN GHRHR GIGYF1 GINS4 GIPR GJA8 GJC2 GJC3 GK5 GLIS3 GLMN GLO1 GLP1R GLRX3 GLT6D1 GLUD1 GMFG GNB2 GNB4 GNG8 GNL1 GNMT GOLGA7 GPALPP1 GPAM GPANK1 GPAT4 GPATCH1 GPBP1 GPC2 GPD1 GPHRB GPI GPR12 GPR135 GPR141 GPR17 GPR4 GPR45 GPR84 GPS2 GPSM1 GPSM3 GRB14 GREM2 GRIN1 GRIP1 GRK5 GRK7 GRM8 GRP GRPEL1 GSPT1 GTF2F2 GTF2H1 GTF2H4 GTPBP2 GTSF1 GTSF1L GUCY2D GUK1 GYPC H2AC25 H2BC26 H3-4 HAAO HABP2 HACD2 HAO2 HAPLN1 HAUS3 HAUS7 HCFC1 HCK HDAC2 HDDC3 HECA HECW1 HELB HEY2 HFM1 HHEX HHIPL1 HIBADH HIC1 HIF3A HIGD1C HILPDA HINT3 HK1 HKDC1 HLA-B HLA-C HLA-DMA HLA-DMB HLA-DOA HLA-DOB HLA-DPA1 HLA-DPB1 HLA-DQA1 HLA-DQA2 HLA-DQB1 HLA-DQB2 HLA-DRA HLA-DRB1 HLA-DRB5 HLA-E HMG20A HMGA2 HMGCS2 HMX2 HMX3 HNF1A HNF4A HNRNPA1 HNRNPH3 HNRNPL HOXA10 HOXA11 HOXA13 HOXA3 HOXA5 HOXA6 HOXA7 HOXA9 HOXC10 HOXC11 HOXC12 HOXC13 HOXC4 HOXC5 HOXC6 HOXC8 HOXC9 HPD HPS5 HRG HRH4 HS3ST4 HS3ST5 HS6ST1 HSD17B2 HSD17B8 HSD3B1 HSD3B2 HSP90AB1 HSPA1A HSPA1B HSPA1L HSPBAP1 HTRA1 HUNK IARS1 IARS2 IBA57 ID4 IDE IDH2 IDH3A IDH3G IDUA IER3 IFITM10 IFNA1 IFNA10 IFNA13 IFNA14 IFNA16 IFNA17 IFNA2 IFNA21 IFNA4 IFNA5 IFNA6 IFNA7 IFNA8 IFNE IFNGR1 IFNL1 IFNL2 IFNL3 IFNW1 IFT22 IFT52 IGF2 IGF2BP2 IGFL1 IGFL2 IGFL3 IGFL4 IKBKB IKZF5 IL10 IL18BP IL19 IL2 IL20 IL20RA IL21 IL22RA2 IL24 IL31RA IL6ST IL9 IMPACT IMPDH1 INMT INPP5E INPP5F INPP5J INPP5K INPPL1 INS INS-IGF2 INSL4 INSL6 INTS13 INTS8 IQGAP1 IQGAP2 IQSEC1 IRAK1 IRAK3 IRAK4 IREB2 IRF2BP1 IRS1 IRX3 ITGA5 ITGA7 ITGB6 ITPR2 ITPR3 ITPRID1 IWS1 IYD JADE2 JAK2 JAKMIP1 JAKMIP3 JAZF1 JKAMP JPH2 KALRN KAT6A KCNAB3 KCNC1 KCNJ1 KCNJ11 KCNJ5 KCNK1 KCNK15 KCNK6 KCNMB3 KCNMB4 KCNQ1 KCNQ3 KCNS1 KCNT1 KCTD11 KCTD15 KCTD18 KCTD4 KDM2B KDM6B KIAA0232 KIAA0408 KIAA0586 KIAA0753 KIF11 KIF3B KIF4B KIFBP KIFC1 KLC3 KLC4 KLF12 KLF5 KLHDC10 KLHDC3 KLHL1 KLHL42 KLHL9 KLLN KMO KNG1 KPNA1 KRTAP19-8 KRTAP5-6 L1CAM L3HYPDH L3MBTL1 LACRT LAGE3 LAMA3 LAMTOR1 LAMTOR4 LARP4 LBH LCLAT1 LCMT1 LCN1 LCN10 LCN12 LCN15 LCN6 LCN8 LCN9 LCNL1 LCP1 LEMD3 LEP LETM1 LETMD1 LEUTX LGALS13 LGALS14 LGALS16 LGALS4 LGALS7 LGALS7B LGR5 LHX3 LIMA1 LIMK2 LIMS2 LINGO1 LINGO2 LIPF LIPH LIPJ LIPK LIPM LIPN LITAF LLPH LMAN1 LMBRD1 LPIN2 LRCH4 LRFN1 LRP3 LRPPRC LRRC26 LRRC4 LRRC4C LRRC63 LRRC72 LRRC73 LRRC9 LRTM1 LRTOMT LSM14A LSM2 LSP1 LST1 LTA LTB LY6G5B LY6G5C LY6G6C LY6G6D LY6G6F LY75 LY75-CD302 LY86 LYPLAL1 LYSMD3 MACROH2A1 MACROH2A2 MAD2L1BP MAEA MAGEA1 MAGEA12 MAGEA2B MAGEA3 MAGEA6 MAGI1 MAMDC4 MAN1B1 MAN2A2 MAN2B2 MANSC4 MAP10 MAP1LC3C MAP3K1 MAP3K13 MAP3K19 MAP3K2 MAP3K5 MAP4K1 MAP7 MAPKAPK2 MAPRE1 MARCHF1 MARCHF5 MARCHF7 MARK1 MARK4 MASP1 MATCAP2 MATN4 MBLAC1 MBLAC2 MBOAT1 MC4R MCAT MCCD1 MCM10 MCM7 MCMBP MCMDC2 MDC1 MDGA1 MEA1 MECP2 MED17 MED21 MED29 MED30 MED31 MEIOSIN MEOX2 MEPCE MESD MEST METTL16 METTL2B METTL4 MFN1 MGAT5 MICA MICB MIER3 MINAR1 MINDY4 MINPP1 MIPEP MIS18A MIX23 MKLN1 MKRN2 MKRN2OS MLEC MND1 MNT MOGAT3 MORC2 MORN3 MOSPD3 MOXD1 MPDU1 MPHOSPH6 MPIG6B MPPED1 MRAP MRFAP1 MRFAP1L1 MRGPRE MRGPRG MRGPRX3 MRGPRX4 MRPL14 MRPL2 MRPL22 MRPL23 MRPL32 MRPL47 MRPL55 MRPS12 MRPS18A MRPS18B MRPS2 MRPS24 MRPS35 MRPS9 MSH5 MSI1 MSRB3 MTA3 MTAP MTCL3 MTFP1 MTFR2 MTHFD1L MTHFS MTMR6 MTNR1B MTURN MUC12 MUC17 MUC21 MUC22 MUC3A MUCL1 MUCL3 MUSK MXD4 MYBL2 MYC MYL10 MYL12A MYL12B MYL5 MYL7 MYLK MYLK2 MYO1C MYO7B MYOD1 MYOF MYOM1 MYPN MYPOP MZT1 NAA10 NAA38 NACC2 NAF1 NANOS1 NANOS2 NAP1L4 NAT16 NCCRP1 NCK2 NCKAP1L NCOA7 NCR3 NCR3LG1 NDC80 NDFIP2 NDNF NDOR1 NDRG1 NDUFAF6 NDUFB5 NEB NECAB3 NECTIN2 NELFA NELFB NELFE NEU1 NEURL4 NEUROD4 NEUROD6 NEUROG1 NEUROG3 NFE2 NFIL3 NFKBIB NFKBIE NFKBIL1 NFKBIZ NFRKB NFXL1 NGRN NHLRC2 NICOL1 NIPAL1 NKIRAS1 NKPD1 NKX1-1 NKX6-3 NLGN2 NME8 NMI NOD1 NOL4L NOTCH1 NOTCH2 NOTCH4 NOVA2 NPC1 NPDC1 NPY1R NPY5R NR1D2 NRAP NRARP NRM NSD2 NSDHL NSMCE4A NTPCR NUCB2 NUDT19 NUDT5 NUFIP1 NUMA1 NUP133 NUP210 NUP58 NUP98 NUTM2A NUTM2B NUTM2D NUTM2E NXPE3 NYAP1 NYAP2 OASL OBP2A OBSCN OGFRL1 OLIG3 OPA3 OPN1LW OPN1MW2 OPN3 OPTN OR10A7 OR10P1 OR1A1 OR1A2 OR1D2 OR1D5 OR1G1 OR2AP1 OR3A1 OR3A2 OR6C1 OR6C2 OR6C3 OR6C4 OR6C6 OR6C65 OR6C68 OR6C70 OR6C74 OR6C75 OR6C76 OR9K2 OSBP2 OSBPL1A OSBPL5 OSER1 OSM OTOG OTP OVCA2 OXER1 P2RX4 P2RX7 P2RY2 P2RY6 PABPC1L PACSIN2 PAEP PAF1 PAFAH1B1 PAK4 PALM2AKAP2 PAPOLG PAPSS2 PAQR9 PARP14 PARP15 PARP9 PARVB PARVG PATZ1 PAX4 PAXBP1 PAXX PBLD PBX2 PCBD2 PCGF3 PCK1 PCNP PCNX2 PCNX4 PCOLCE PCOLCE2 PDCD5 PDE1B PDE2A PDE6B PDE6C PDE7B PDE8B PDIA5 PDRG1 PDZD4 PEAK1 PEPD PES1 PEX13 PEX39 PEX5L PEX6 PEX7 PFDN6 PFKFB2 PGAM2 PGAP2 PGLYRP1 PHF1 PHF20L1 PHF23 PHGDH PHLDA2 PHOX2A PHPT1 PHYH PI3 PIBF1 PIERCE1 PIGG PIGR PIK3C2A PIK3CA PIK3IP1 PILRA PILRB PIM1 PIMREG PISD PITPNA PITPNM3 PITX1 PKIG PLA2G1B PLA2G3 PLA2R1 PLAC9 PLAGL2 PLAT PLCG2 PLEKHA1 PLEKHA7 PLEKHA8 PLEKHB1 PLEKHF2 PLEKHG1 PLEKHG2 PLEKHH2 PLEKHS1 PLOD3 PLPP6 PLS1 PLXNA2 PLXNA3 PLXNB3 PMAIP1 PMEPA1 PMPCA PNCK PNMA3 PNMA5 PNMA6A PNMA8A PNMA8B PNPLA3 PNPLA5 PODXL POFUT1 POLB POLD2 POLH POLM POLN POLR1C POLR1G POLR2A POLR2D POLR3G POP5 POP7 POU3F3 POU5F1 POU6F1 PPARG PPFIBP1 PPHLN1 PPIAL4G PPIF PPM1A PPM1B PPM1N PPP1R10 PPP1R13L PPP1R14A PPP1R14C PPP1R18 PPP1R1A PPP1R26 PPP1R35 PPP1R37 PPP1R42 PPP2CA PPP2R2C PPP2R2D PPP2R5D PPP5C PPT2 PRC1 PRDM10 PRDM5 PRDX3 PREPL PREX2 PRICKLE1 PRICKLE2 PRKAB2 PRKCB PRLHR PROC PROSER2 PROX1 PRPF8 PRR14L PRR3 PRR33 PRR5 PRR5-ARHGAP8 PRRC2A PRRT1 PRRT4 PRSS38 PSMA2 PSMB8 PSMB9 PSMC4 PSMD14 PSMD6 PSMD8 PSMD9 PSORS1C1 PSORS1C2 PSTK PSTPIP1 PTCRA PTEN PTGDS PTGIR PTHLH PTK7 PTPN14 PTPN3 PTPRB PTPRD PTPRR PUS10 PUS7L PVR PVRIG PXMP4 PXN QPCTL QRFPR QSOX2 R3HDM1 R3HDML RAB21 RAB22A RAB35 RAB3GAP1 RAB3GAP2 RAB4A RAB6A RABL6 RACGAP1 RAD21 RAD54B RAE1 RAF1 RAP1GAP2 RASGRP1 RASGRP4 RAX RBBP6 RBL2 RBM26 RBM28 RBM38 RBM43 RBMS1 RBP4 RBPJL RCCD1 RCL1 RCN2 REG4 REL RELB RELT RENBP REP15 REPS1 RFC4 RFPL2 RFX3 RGL2 RGS10 RGS7 RGS9BP RHBDD1 RHOF RHOU RHPN2 RIF1 RILP RIMS4 RING1 RINL RIOK1 RIOK3 RMC1 RMND1 RNASEH1 RNASEK RND3 RNF10 RNF11 RNF121 RNF146 RNF185 RNF187 RNF208 RNF212 RNF215 RNF224 RNF34 RNF5 RNF6 RNF7 RNF8 RNLS ROPN1 ROR2 RORA RPA1 RPAP2 RPGRIP1L RPL10 RPL15 RPL24 RPL32 RPL39L RPL7L1 RPLP0 RPS12 RPS13 RPS16 RPS18 RPS23 RPS6KC1 RPS7 RREB1 RRP36 RSL1D1 RSPH6A RSPH9 RSPO3 RTF2 RTL1 RTL6 RTN1 RTN2 RTN4RL1 RTP1 RTP2 RTP4 RUFY2 RWDD3 RXRB RYR1 S100P S100Z SAA1 SAA2 SAA4 SAAL1 SACS SAMD4B SAMD5 SAMM50 SANBR SAP130 SAP25 SAPCD1 SAPCD2 SAR1A SAR1B SARS2 SASH1 SAT2 SATB2 SAYSD1 SCAF4 SCAPER SCARF1 SCN2A SCN3A SCN8A SCRN1 SCUBE1 SDC4 SDHAF4 SDR42E1 SEC14L2 SEC14L3 SEC14L4 SEC14L6 SEC16A SEC22A SEC23IP SEC24A SEC61A2 SELENOM SELENOV SEMA4B SEMA5B SEMG1 SEMG2 SENP2 SENP3 SENP7 SEPTIN7 SERGEF SERINC3 SERP2 SERPINE1 SERPINF1 SERPINF2 SETD1B SETD9 SF3A1 SFI1 SFRP1 SFT2D3 SFTA2 SFTPA1 SFTPA2 SFTPD SFXN4 SGCD SGCG SGK2 SGK3 SGO2 SGSM2 SH2D7 SHBG SHISA2 SHISA9 SHISAL1 SHLD2 SIAH3 SIPA1L2 SIPA1L3 SIRT2 SIRT4 SIX5 SKIC2 SKIC8 SKP1 SLA SLBP SLC10A3 SLC11A2 SLC12A9 SLC13A5 SLC16A11 SLC16A13 SLC18B1 SLC1A1 SLC20A2 SLC22A7 SLC25A16 SLC25A29 SLC25A30 SLC25A47 SLC25A48 SLC26A1 SLC29A1 SLC2A4 SLC30A10 SLC30A8 SLC34A3 SLC35B2 SLC35D3 SLC35D4 SLC35E4 SLC35F3 SLC35G6 SLC36A4 SLC38A11 SLC39A7 SLC3A1 SLC43A2 SLC44A3 SLC44A4 SLC49A3 SLC49A4 SLC4A8 SLC5A1 SLC5A11 SLC5A4 SLC67A1 SLC6A8 SLC7A10 SLC7A9 SLC9A9 SLCO3A1 SLPI SMAGP SMAP1 SMARCD1 SMCHD1 SMCO2 SMCO4 SMG6 SMIM19 SMIM43 SMTN SMUG1 SMYD2 SMYD4 SNAP47 SNAPC4 SND1 SNN SNRNP48 SNRPD2 SNTA1 SNX13 SNX29 SOD1 SOHLH1 SORCS2 SOSTDC1 SOX15 SOX4 SOX6 SPACDR SPATA13 SPATA31D1 SPATA6L SPATS1 SPATS2L SPDYE1 SPDYE3 SPEM1 SPEM2 SPINT2 SPO11 SPON2 SPPL3 SPRED1 SPRED3 SPRY2 SPTLC1 SRF SRGN SRPK3 SRR SRRT SRSF6 SRSF9 SSBP2 SSMEM1 SSNA1 SSR1 SSR4 SST ST14 ST20-MTHFS ST3GAL1 ST6GAL1 STAG3 STAMBPL1 STARD10 STK17A STK32B STK38L STK4 STOX1 STPG3 STX7 STXBP5 SULT4A1 SUN5 SUPT3H SUPT5H SUPV3L1 SV2B SV2C SVEP1 SYCN SYK SYMPK SYNE1 SYNGAP1 SYNJ1 SYT8 TAAR1 TAAR2 TAAR5 TAAR6 TAAR8 TAB2 TACC2 TACC3 TACR2 TADA2B TAF1D TAF5L TAF6 TAMM41 TANK TAP1 TAP2 TAPBP TAX1BP1 TBC1D10A TBC1D14 TBC1D15 TBC1D22B TBC1D2B TBC1D30 TBCA TBCCD1 TBX15 TCERG1L TCF19 TCF24 TCF7 TCF7L2 TCN2 TCP10L TDRD12 TECTB TEKT1 TESPA1 TET1 TFAP2C TFCP2 TFDP2 TFR2 TG TGFBR3 TGFBRAP1 TGIF1 TH THADA THAP2 THOC7 THRB TIAL1 TIAM1 TIFAB TIGD4 TIMD4 TIMM50 TIMM9 TIMP4 TJAP1 TKTL1 TKTL2 TLCD2 TLCD4 TLE1 TLE4 TLN2 TLNRD1 TM7SF3 TM9SF4 TMA16 TMBIM4 TMCO5A TMED3 TMEM102 TMEM117 TMEM120B TMEM129 TMEM131L TMEM141 TMEM151B TMEM154 TMEM163 TMEM167A TMEM175 TMEM187 TMEM203 TMEM209 TMEM210 TMEM217 TMEM245 TMEM250 TMEM254 TMEM256 TMEM40 TMEM41A TMEM45B TMEM63B TMEM71 TMEM88 TMEM95 TMPRSS12 TMT1A TMT1B TNF TNFAIP3 TNFAIP6 TNFRSF17 TNFRSF19 TNFSF12 TNFSF12-TNFSF13 TNFSF13 TNIP3 TNK1 TNKS2 TNNI2 TNNT3 TNRC6A TNXB TOMM20L TOMM34 TOMM40 TOR4A TOX2 TP53 TP53AIP1 TP53INP1 TPH1 TPH2 TPM1 TPRN TPT1 TPX2 TRA2B TRAF2 TRAPPC1 TRAPPC12 TRAPPC14 TRAPPC6A TREX2 TRHDE TRIAP1 TRIM11 TRIM17 TRIM2 TRIM4 TRIM56 TRIP6 TRMT10C TRMT11 TRPC1 TRPC3 TRPM5 TSBP1 TSC22D1 TSC22D4 TSEN2 TSGA13 TSLIG2 TSLIG3B TSLIG3C TSPAN13 TSPAN15 TSPAN3 TSPAN32 TSPAN8 TSPO TSR1 TSSC4 TTBK1 TTC14 TTC39A TTC39C TTLL1 TTLL12 TTLL9 TTPAL TUBB TUBB4B TWF1 TXLNB TXN TXNDC11 TXNDC15 TXNDC17 TXNDC5 TXNDC8 TYSND1 TYW5 U2SURP UAP1L1 UBAC1 UBE2B UBE2D4 UBE2E1 UBE2E2 UBE2H UBL4A UCMA UFSP1 UGGT1 UNC119B UNC45A UPF2 UQCC2 URB1 URB2 URGCP USH1C USP12 USP13 USP34 USP6NL UST UTP23 UVSSA UXS1 VAPB VARS1 VARS2 VASH2 VASP VCAN VDAC1 VDAC3 VEGFA VGF VGLL4 VIRMA VNN1 VNN2 VPS13C VPS26A VPS33B VPS52 VPS8 VSTM5 VTI1A VWA7 WARS1 WARS2 WASF3 WDR25 WDR33 WDR41 WDR46 WDR5B WDR64 WDR81 WDR88 WFDC12 WFDC5 WFS1 WHR1 WIF1 WIPF3 WNT3A WNT5A WNT9A WRAP53 WSCD1 XAF1 XDH XKR7 XPO5 XRCC4 XRN1 XTBD1 YAF2 YBX2 YIF1B YIPF3 YKT6 YOD1 YPEL5 YWHAB YWHAE YWHAH YY1 ZBED3 ZBP1 ZBTB11 ZBTB12 ZBTB2 ZBTB22 ZBTB4 ZBTB44 ZBTB9 ZC3H13 ZC3H7A ZC3HC1 ZCCHC24 ZCRB1 ZCWPW1 ZDHHC6 ZFAND3 ZFAND6 ZFC3H1 ZFP36 ZFP36L2 ZFP92 ZFYVE28 ZKSCAN1 ZKSCAN2 ZMAT3 ZMAT4 ZMIZ1 ZNF141 ZNF185 ZNF195 ZNF275 ZNF296 ZNF3 ZNF318 ZNF385A ZNF385D ZNF521 ZNF546 ZNF608 ZNF639 ZNF644 ZNF697 ZNF710 ZNF721 ZNF774 ZNF780A ZNF780B ZNF800 ZNHIT1 ZNRF2 ZPLD1 ZRANB3 ZSCAN21
Column: supp_gr.212720.116_Supplemental_Table_S12.xlsx-T2D_Genes-Associated_Gene_Name
Caption: Supplemental Material

Genes (72): ABCB4 ABCC8 ADCY1 ADGRF1 ADGRG6 ADORA2A ADRB1 ANPEP ANTXR1 ARRDC4 BASP1 CASR CD74 CD99L2 CEACAM7 CFTR CNTN1 CXCL16 DPP4 EDNRA ERBB4 F2R FAP FGFR3 GHSR GLRA1 GP2 GPC6 GPNMB GPR153 HSPA8 HTRA1 IGDCC4 IGF1R IL1R1 ITGB1 KIAA0319 LAMP5 LEPR LRP1 LRRTM3 MAFA MCC MELTF NOTCH3 NTM PCDH17 PCDH18 PDGFRB PKHD1 PLCE1 PLXDC1 PLXND1 PROM1 PTGFR SEMA6A SGCD SLC30A8 SLC38A1 SLC38A4 SLC4A4 SLC6A4 SLC7A2 SPHK1 SYNDIG1 TGFA THY1 TMEM204 TRPV2 VNN1 VNN2 VSTM4
Column: supp_gr.212720.116_Supplemental_Table_S9.xlsx-Signature_Gene_Overlap-Ensembl_ID
Caption: Supplemental Material

Genes (73): ABCB4 ABCC8 ADCY1 ADGRF1 ADGRG6 ADORA2A ADRB1 ANPEP ANTXR1 ARRDC4 BASP1 CASR CD74 CD99L2 CEACAM7 CFTR CNTN1 CXCL16 DPP4 EDNRA ERBB4 F2R FAP FGFR3 GHSR GLRA1 GP2 GPC6 GPNMB GPR153 HSPA8 HTRA1 IGDCC4 IGF1R IL1R1 ITGB1 KIAA0319 LAMP5 LEPR LRP1 LRRTM3 MAFA MCC MELTF NOTCH3 NTM PALM2AKAP2 PCDH17 PCDH18 PDGFRB PKHD1 PLCE1 PLXDC1 PLXND1 PROM1 PTGFR SEMA6A SGCD SLC30A8 SLC38A1 SLC38A4 SLC4A4 SLC6A4 SLC7A2 SPHK1 SYNDIG1 TGFA THY1 TMEM204 TRPV2 VNN1 VNN2 VSTM4
Column: supp_gr.212720.116_Supplemental_Table_S9.xlsx-Signature_Gene_Overlap-Gene_Symbol; supp_gr.212720.116_Supplemental_Table_S9.xlsx-Average_log2_CPM-Unnamed_0
Caption: Supplemental Material

Genes (58): ABCC8 ACADSB ADCYAP1 ALDOA APCDD1L CAPN13 CASR CDKN1C CYYR1 DBI DLK1 DOCK10 G6PC2 GLRA1 GPD1 GSN HHLA2 HS6ST1 HSP90AB1 HSPA8 IAPP IGF1R IGF2 INS LDHB LRRTM3 MAFA NACA NKX6-1 NPTX2 PFKFB2 PIKFYVE PLAGL1 PLCXD3 RASGRF1 RCBTB2 ROBO2 RPH3A RPL3 SAMD11 SCD SELENOW SFTPA1 SIX3 SLC25A34 SLC2A2 SLC30A8 SLC39A9 SNX29 SORL1 SSR1 TFCP2L1 TMEM37 TNS1 TSPAN1 TTC39C WASHC4 WSCD2
Column: supp_gr.212720.116_Supplemental_Table_S7.xlsx-Beta_Signature_Genes-Supplemental_Table_S7_Supervised_identification_of_signature_genes_for_each_pancreatic_cell_type
Caption: Supplemental Material

Genes (59): ABCC8 ACADSB ADCYAP1 ALDOA APCDD1L CAPN13 CASR CDKN1C CYYR1 DBI DLK1 DOCK10 G6PC2 GLRA1 GPD1 GSN HHLA2 HS6ST1 HSP90AB1 HSPA8 IAPP IGF1R IGF2 INS LDHB LRRTM3 MAFA NACA NKX6-1 NPTX2 PALM2AKAP2 PFKFB2 PIKFYVE PLAGL1 PLCXD3 RASGRF1 RCBTB2 ROBO2 RPH3A RPL3 SAMD11 SCD SELENOW SFTPA1 SIX3 SLC25A34 SLC2A2 SLC30A8 SLC39A9 SNX29 SORL1 SSR1 TFCP2L1 TMEM37 TNS1 TSPAN1 TTC39C WASHC4 WSCD2
Column: supp_gr.212720.116_Supplemental_Table_S7.xlsx-Beta_Signature_Genes-Unnamed_2
Caption: Supplemental Material

Genes (48): ABTB3 ADCY1 ADORA2A ADRB1 ARRDC4 B2M C1orf21 CD99L2 CFC1B CNTN1 COL27A1 CYSTM1 DPP4 FADS1 FAP FXYD5 GC GCG GGCX GLS GPX3 HIGD1A HS3ST3B1 IL1R1 IRX2 ITGB1 LDB2 LOXL4 MOV10 NAA20 PALLD PCSK2 PDE3B PEMT PLCE1 POPDC3 PRDX4 PTPRT RIIAD1 RNASEK SEPTIN6 SLC38A4 SLC7A2 SMARCA1 SYDE2 SYNDIG1 TTR TUBA1B
Column: supp_gr.212720.116_Supplemental_Table_S7.xlsx-Alpha_Signature_Genes-Unnamed_0; supp_gr.212720.116_Supplemental_Table_S7.xlsx-Alpha_Signature_Genes-Associated_Gene_Name
Caption: Supplemental Material

Genes (16): ABI3BP ARHGEF38 BCHE DTWD2 EMSY ERBB4 FAM131A GHSR HHEX INTS8 LEPR LRFN5 PPFIA2 SLC38A1 SST ZNF3
Column: supp_gr.212720.116_Supplemental_Table_S7.xlsx-Delta_Signature_Genes-Unnamed_0; supp_gr.212720.116_Supplemental_Table_S7.xlsx-Delta_Signature_Genes-Associated_Gene_Name
Caption: Supplemental Material

Genes (23): ABCB4 ABCG1 ARID1B ASH2L CES2 CNTNAP5 CRTC3 DOCK8 GARRE1 GCNT3 ID4 KCNH6 KIAA0319 MYO1B PPY PTGFR PTPRF SLC6A4 STAU1 STMN2 SV2A THBS3 TPH1
Column: supp_gr.212720.116_Supplemental_Table_S7.xlsx-Gamma_Signature_Genes-Unnamed_0
Caption: Supplemental Material

Genes (24): ABCB4 ABCG1 ARID1B ASH2L CES2 CHN2 CNTNAP5 CRTC3 DOCK8 GARRE1 GCNT3 ID4 KCNH6 KIAA0319 MYO1B PPY PTGFR PTPRF SLC6A4 STAU1 STMN2 SV2A THBS3 TPH1
Column: supp_gr.212720.116_Supplemental_Table_S7.xlsx-Gamma_Signature_Genes-Associated_Gene_Name
Caption: Supplemental Material

Genes (29): ALB AMY2A AMY2B ANPEP ARPC5L CEL CELA2A CELA2B CELA3A CELA3B CLPS CPA1 CPA2 CPA5 CPB1 CTRB1 CTRB2 CTRC DCLRE1C FAM110A GP2 PLA2G1B PNLIP PNLIPRP1 PRSS1 REG1A REG1B SERPINI2 SYCN
Column: supp_gr.212720.116_Supplemental_Table_S7.xlsx-Acinar_Signature_Genes-Unnamed_0
Caption: Supplemental Material

Genes (30): ALB AMY2A AMY2B ANPEP ARPC5L CEL CELA2A CELA2B CELA3A CELA3B CLPS CPA1 CPA2 CPA5 CPB1 CTRB1 CTRB2 CTRC DCLRE1C FAM110A GP2 GSTT1 PLA2G1B PNLIP PNLIPRP1 PRSS1 REG1A REG1B SERPINI2 SYCN
Column: supp_gr.212720.116_Supplemental_Table_S7.xlsx-Acinar_Signature_Genes-Associated_Gene_Name
Caption: Supplemental Material

Genes (62): ADGRF1 ADGRG6 ANXA4 ANXA9 BIRC3 C12orf75 CAPN5 CD74 CEACAM7 CFAP221 CFTR CNGA1 CTSV CXCL16 CXCL6 DAPP1 DCDC2 DENND2D EPB41L1 EVA1C FGFR3 FUT3 FXYD2 GALNT4 GRAMD1B IGFBP3 KRT19 LIPH LYZ MAPDA MELTF MMP7 MUC6 NIPAL1 ONECUT1 ONECUT2 PCDH17 PKHD1 PLPP2 PRDM16 PROM1 RHPN2 SEMA6A SERPINB2 SFTA2 SGPP2 SHISA2 SLC44A4 SLC4A4 SPAG1 SPATA6L STMN1 TFPI2 TGFA THSD4 TTC39A USH1C VNN1 VNN2 WFDC2 WIPF3 YAF2
Column: supp_gr.212720.116_Supplemental_Table_S7.xlsx-Ductal_Signature_Genes-Unnamed_0; supp_gr.212720.116_Supplemental_Table_S7.xlsx-Ductal_Signature_Genes-Associated_Gene_Name
Caption: Supplemental Material

Genes (106): ADAMTS12 AEBP1 ANGPTL2 ANTXR1 ARHGEF17 ASPN BASP1 BGN C11orf96 C1S CALD1 CD248 COL12A1 COL15A1 COL1A1 COL1A2 COL3A1 COL5A1 COL5A2 COL6A2 COL6A3 COL8A1 CRISPLD2 CTHRC1 CYBRD1 CYGB DCN DKK3 EDNRA EGR2 F2R FAP FBN1 FIBIN FMOD FN1 FOXF1 FTL GAPVD1 GAS7 GGT5 GLI3 GNPTG GPC6 GPNMB GPR153 HTRA1 IGDCC4 IGFBP5 IPO9 ISLR ITGA1 ITPR1 LAMA2 LAMP5 LCP2 LEF1 LHFPL6 LIN52 LRP1 LUM MCC MFAP4 MFGE8 MGP MMP14 MMP2 MRC2 MSRB3 MYL9 NFATC4 NID2 NOTCH3 NRP2 NT5DC2 NTM PAMR1 PCDH18 PCOLCE PDGFRB PIEZO2 PLXDC1 PLXND1 RCN3 SERPINE1 SERPINE2 SFRP2 SGCD SH3PXD2B SLC35F6 SNAI1 SPHK1 SPON2 SULF2 THY1 TMEM204 TNFAIP6 TNS1 TRPV2 USP13 VCAN VSTM4 WNT5A XAF1 ZEB2 ZFHX4
Column: supp_gr.212720.116_Supplemental_Table_S7.xlsx-Stellate_Signature_Genes-Unnamed_0; supp_gr.212720.116_Supplemental_Table_S7.xlsx-Stellate_Signature_Genes-Associated_Gene_Name
Caption: Supplemental Material

Paper: PMC5287227 (part 6 of 6)
